Gene lists read by software from the paper's tables and supplementary files (Rummagene). Names were converted to human gene symbols, whatever the organism studied; row order is not kept.

Genes (34): ZKSCAN3, TRIM26, NCR3, VWA7, TSBP1, BTNL2, HLA-DRA, BTN3A2, HLA-DMA, OR2B2, ZSCAN31, BAG6, ZSCAN23, PSORS1C1, H1-4, OR2B6, VARS2, LY6G6C, POM121L2, ZKSCAN4, OR5V1, FLOT1, BTN2A1, ZSCAN12, SLC17A3, NOTCH4, PRSS16, PGBD1, HLA-B, GPX5, H2BC15, HLA-DOB, SCGN, TRIM39
Column: mp2013195x10.xls-Sheet_1-Gene
Caption: Click here for additional data file

Genes (56): PRSS16, ZSCAN23, NTRK3, ZKSCAN3, AK3, HLA-DOB, VWA7, H2BC15, MRM2, GPX5, CNNM2, PTPRG, OR2B2, CACNA1C, SLC17A3, H1-4, PRORP, VARS2, ZSCAN31, CWC22, HLA-DRA, PLCB2, HLA-B, NT5C2, ZSCAN12, SCGN, POM121L2, TRIM39, PSORS1C1, TRIM26, TSBP1, PGBD1, STT3A, BTN3A2, PATE1, FEZ1, MAD1L1, BAG6, BTNL2, CUL9, OR5V1, NEURL1, CSMD1, HLA-DMA, CNTN5, LY6G6C, NCR3, AS3MT, BTN2A1, FLOT1, ZKSCAN4, C10orf90, NOTCH4, MMP16, DPYD, OR2B6
Column: mp2013195x9.xls-Supp_Table1_csv-Gene
Caption: Click here for additional data file

Paper: PMC4356743
